Gene lists read by software from the paper's tables and supplementary files (Rummagene). Names were converted to human gene symbols, whatever the organism studied; row order is not kept.

Genes (7): IL18, IL2, IL10, IL6R, IL6, IL4, TNF
Column: biomolecules-09-00811.nxml--Cytokine
Caption: Assays in the supernatant from porcine AD-MSC cultures before and after transduction with LV-EGFP (**Table 4**)  The AD-MSCs (left columns) and AD-MSCs + LV-EGFP (right columns) supernatant cytokine/chemokine concentrations (ng/mL)GM-CSFIFN-gIL-1aIL-1bIL-1RaIL-2IL-4IL-6IL-8IL-10IL-12IL-18TNF-a

Paper: PMC6995633
